Paper: PMC3867261
Source: Rummagene, which extracts columns of genes from supplementary tables. Genes are given as human symbols even where the study used another organism, and not in the table's order.

Column: v1.xml-TABLE_IV-Unnamed_0
Genes (6): MYH6 CITED2 GATA4 TLL1 TBX20 ACTC1
